Gene lists read by software from the paper's tables and supplementary files (Rummagene). Names were converted to human gene symbols, whatever the organism studied; row order is not kept.

Genes (10): CD274, FOXP3, TIGIT, HAVCR2, LAG3, CTLA4, TNFRSF9, ICOS, CD226, TNFRSF4
Column: v1.xml-Table_1-Unnamed_1; v1.xml-Table_2-Unnamed_1; v1.xml-Table_3-Unnamed_1

Paper: PMC13282888
